Paper: PMC2809790
Gene lists read by software from the paper's tables and supplementary files (Rummagene). Names were converted to human gene symbols, whatever the organism studied; row order is not kept.

Column: v1.xml-Table_3-Locus
Genes (6): HLA-A HLA-B HLA-C HLA-DQA1 HLA-DQB1 HLA-DRB1
